Paper: PMC3197596
Gene lists read by software from the paper's tables and supplementary files (Rummagene). Names were converted to human gene symbols, whatever the organism studied; row order is not kept.

Column: pone.0026130.s001.doc-0-Symbol
Caption: shown in a heat map in Figure 4, with their fold changes listed in **Table S1**  Microarray and Q-RT-PCR results showing host gene expression fold changes from 5 to 7 hours in response to live WT N. lactamica and N. meningitidis.(DOC)  Click here for additional data file
Genes (6): ENO2, HK2, PFKFB3, PFKFB4, STC1, STC2

Column: pone.0026130.pdf-1-Symbol
Genes (19): ANGPTL4, ARRDC4, C1S, CCL2, CCL4L1, CFB, HSPA6, LCN2, OAS1, PDZK1IP1, PI3, PNKD, PPIF, REL, RGS16, S100A12, S100A8, SAA1, SAA2
